Source: Rummagene, which extracts columns of genes from supplementary tables. Genes are given as human symbols even where the study used another organism, and not in the table's order.

Genes (57): ABCA1 ADCY1 ANO1 APP ASTN1 ATP2A2 ATP2B4 BCAN BRSK2 CDH11 CDH4 CDH8 CDK5R1 CHRM2 DSCAM DSCAML1 EML2 EPB41L3 EPHB1 FLNA GABBR1 GABRB2 GABRG2 GRIK3 GRIN2C GSK3B IL1RAPL1 IL1RAPL2 KCND1 KCND2 LIN7B LRP8 MAGI1 NECTIN1 NEGR1 NPC1 NRXN1 NRXN2 OLFM1 OXR1 PCDH1 PNPLA7 PTPRG PTPRN2 QKI RNF11 SCN2A SEZ6 SHANK2 SHANK3 SHISA9 SLC17A7 SLC24A4 SPTBN1 TENM1 TENM2 WHRN
Column: 41467_2020_18972_MOESM19_ESM.xlsx-Supplementary_Data_16-Unnamed_20
Caption: SV outlier linked genes contributing to the 34 aforementioned enriched GO terms (Supplementary Data **16**)  Supplementary Data 16

Paper: PMC7560756
